Paper: PMC3016492
Source: Rummagene, which extracts columns of genes from supplementary tables. Genes are given as human symbols even where the study used another organism, and not in the table's order.

Column: 18_2010_452_MOESM1_ESM.xls-Tabelle1-Unnamed_1
Caption: Supplementary material (XLS 39 kb)
Genes (172): PAK2, ZAP70, RET, MET, RPS6KA5, NUAK1, TTK, ROS1, HIPK1, NEK6, PRKD2, PBK, FES, DMPK, ITK, CHEK1, PLK1, CAMK2D, DAPK2, ROCK1, MAPK10, FRK, MUSK, VRK1, RPS6KA1, IRAK1, DCLK2, SGK2, PAK4, PLK3, MATK, MAPK1, RPS6KA2, EPHA8, INSRR, GRK4, NEK1, PLK2, EPHA7, CHEK2, TNK2, NEK7, PAK1, MINK1, LYN, IKBKB, MERTK, PRKG2, STK16, AKT1, WNK2, ERBB2, EIF2AK1, NLK, TYK2, ABL2, SRPK2, MYLK2, PDGFRB, AKT3, IRAK4, HCK, LIMK1, GRK3, SYK, DYRK1A, PKN2, TAOK2, PTK2, DAPK3, AXL, EPHA3, BTK, EPHA5, TSSK1B, EPHB2, MAPKAPK5, PRKCG, ERBB4, TBK1, BMX, RPS6KA3, PLK4, FGR, PRKCA, SRC, RPS6KB2, PTK6, CAMK1D, TSSK2, PAK5, PAK3, BLK, EPHA1, NEK11, EPHA4, CHUK, MST1, TEK, SRPK1, CDK16, ALK, PTK2B, STK24, EPHB3, PHKG2, IKBKE, FER, HIPK3, RIPK2, RPS6KA4, CDC42BPB, DAPK1, MAP4K4, EEF2K, EPHA2, GRK2, EPHB4, STK17A, MARK2, ROCK2, NEK3, TYRO3, RPS6KB1, MARK3, CAMK4, GRK6, PIM2, BRSK1, TEC, STK26, CAMKK2, CSK, SRPK3, PRKG1, GRK5, PIM1, WNK3, SIK2, DDR2, DYRK1B, NEK2, PDK1, STK3, MELK, NUAK2, EIF2AK3, PAK6, MAPK8, STK33, PRKX, RPS6KA6, SGK3, CDC42BPA, EPHB1, JAK3, CAMK2B, MARK1, JAK2, EIF2AK2, SGK1, MAPK9, PASK, CLK1, WEE1, AKT2, MST1R, CAMK2A, FYN, MAPKAPK3, LTK, LCK
